Paper: PMC10108839
Gene lists read by software from the paper's tables and supplementary files (Rummagene). Names were converted to human gene symbols, whatever the organism studied; row order is not kept.

Column: Table_1.xlsx-Table_S2_Differential_methylati-gene
Caption: patients compared with healthy controls at adjusted P < 0.05 ( Figure 1A ; **Table S1**)  Click here for additional data file
Genes (52): ABHD2 ADCY3 AKT3 AP3M2 ARHGEF10L ARSG BLTP2 BMERB1 COX11 CYS1 DLGAP1 EHBP1 EPB41L3 FLVCR2 GSDMC IL31RA JARID2 KALRN KCNJ15 KRIT1 L3HYPDH LEPR LIMS1 LIPC LPP LTBP1 MARCHF8 MDH2 MYH15 NLGN1 NRP1 PACS1 PACS2 PLCL1 PLEKHO1 PLOD2 PRDX6 PREX2 QKI RABGAP1L RNF6 SEMA5B SEPTIN4 STK40 SULF2 TBC1D2B TIAM2 TMEM218 TNFSF8 TPST1 VPS52 ZMYND8
